Source: Rummagene, which extracts columns of genes from supplementary tables. Genes are given as human symbols even where the study used another organism, and not in the table's order.

Genes (125): B4GALT6, TRIM58, MELTF, CD34, UNC5B, EZHIP, KLHL29, PEG10, IRAK1BP1, CAV2, PHLDA3, MROH6, TLCD4, NPIPB4, DGKK, TMEM250, SENP8, KRT86, STOX1, PKHD1L1, NHERF4, PJVK, RLN2, KIR2DL1, MMP15, PDE3A, PCDH1, CPNE9, SERPINE1, TDRP, COL13A1, SLC35D3, CTAGE4, CUZD1, PCSK4, BNIPL, CD177, PALM2AKAP2, MFSD2B, AKR1C1, SH2D1B, TSPAN15, LAIR2, WNT11, TMEM225B, HBB, ACTA2, ARG1, DYRK3, XPNPEP2, KLRC1, PLXNA4, SNX7, FKBP1A, MAPK8IP1, GRB14, NPIPA8, HBA1, SPTB, PLEKHN1, FAM156A, TGFB1I1, PTGES3L, SH3TC2, POGLUT2, FAM110C, GAS2L1, ZNF766, PROSER2, SLC4A1, MKRN3, VWF, FEZ1, PRKG2, LOX, WASF3, LASP1, GP6, KIR3DL2, FAT4, KNDC1, TSKS, CA1, AQP10, SLC26A7, MMRN1, HIC1, EFCAB6, DLGAP1, SULT1A2, DRC7, MAP1A, ALAS2, CRACR2B, PDXP, BIRC5, TLE1, SYNGR1, SELENBP1, HBA2, TCN1, PTTG2, SLC4A11, ESPN, DMKN, CCDC73, SLC6A4, AKR1C3, SLC7A8, PRTFDC1, XCL2, SPON2, SDC4, PRG4, TAS2R43, SMIM24, SOX6, MYRF, LCN2, ZNF385C, STKLD1, LDB2, KCNK10, NPIPB9, EPB42
Column: Table1.xlsx-Sheet1-Gene

Genes (478): RGS9, TMEM176B, ZNF841, CELF6, CA1, RAB43, NKG7, PI16, NSMF, PSPN, CEMP1, LYSMD1, TDRD1, SPIB, TMED1, IL4I1, CFAP54, IFIT1B, ADH1B, AJM1, BORCS6, SHANK3, CASP5, SPINK2, CXCL1, TAS2R46, NDUFAF3, ANKRD9, CXCL8, YWHAB, FOSB, INMT, SLC25A29, LDB3, FAM131B, MAF, FAM187B, NMB, SPATA24, BEST3, RPL17, CAMK2N2, GPR160, WDR86, SYT15, SPACDR, TTPAL, IL1R1, ADRB1, MAK, P2RY14, DCST2, ANTKMT, CYB5D1, VNN1, CAPS2, DPY19L2, CDKN1C, DPYSL4, TSPEAR, LRFN4, WDR18, SLC25A39, QRICH2, MANSC4, CRIP1, AMPH, SLITRK5, LRRC17, HCAR1, SSBP4, FAM241A, GXYLT2, NHSL3, PKN3, FARP1, SUMO4, KLF1, SFTPA2, ANXA8L1, POU4F3, NFAT5, AHSP, FAM110C, CCL2, SYNGR3, PODN, TMC2, HSD3B7, MNS1, ZNF844, FCRL6, NMUR1, KCNAB1, KCNJ2, VIT, KRT5, NTRK3, TRIM39-RPP21, ADGRB3, KLRG1, TBC1D3E, SH3D19, P2RY6, GPR151, CYP4F2, CDK18, FBXL13, BCAP29, AKAP6, TTYH3, KLHL26, RAB8B, PCNP, PHF24, HLA-DQA1, PDE1C, FHIP1A, MUC12, IFIT1, STAB2, PPP1R2C, GUCY1A2, CC2D2A, LRFN2, SLC35E2B, CYP2S1, OTUB2, TDRD12, CFAP57, MGAM2, ANKRD34B, ZNF714, SLC7A9, PPFIA4, BCL2L1, SACK1F, PLAU, NCDN, PROK2, CACNA1E, CYB5R2, HAGHL, PLEKHA2, NLRP2, THEM6, CXXC5, KIRREL1, SEMA5B, CPA5, SLC23A3, SAA2, TNFSF13B, PNMA5, HBA2, NRP1, CXCL5, SPARCL1, MAMDC4, PSD2, GALNT15, AKR1C2, ZFPM1, ADAMTS2, PLPP2, TMEM160, GDF5, SCAND3, ADAM12, CREB1, GALNT18, ALAS2, HBM, SLC25A22, ELMO3, NTRK1, KCNH8, MRPL30, FAXC, CD81, CORIN, MLPH, CCDC142, TARM1, ASCL2, CIAO2B, LRRC20, RUMY2, NPDC1, PRR29, DEGS2, OR52P1, GAS1, CLDND2, PIMREG, RGS9BP, HSF4, MROH6, SEC14L6, FBXW10B, ZNF10, NEIL2, KRT6A, MVD, FAM222A, CCDC137, CCDC24, STX3, SCGB3A1, FGF2, SERPINA3, GPR25, TOR4A, EGR2, LRRC75A, ESPN, ZNF525, CAPN14, C10orf90, RPS28, DBNDD2, MX1, ZNF628, H4C11, EGR3, CGN, UPK3B, CDNF, MOB4, EVC, KRT8, CDH1, KIF3C, TLL2, IFI44, TEX14, CYP4F3, RASL10B, MME, SFN, PTGS2, PCDHGA8, SLC4A1, TMEM95, ACRBP, SCHIP1, MTCP1, MYRFL, CMPK2, ERMN, FN1, IGF1, THBS1, NAV3, MOSPD3, S100A14, COLQ, CRCP, GDPD5, C19orf53, IKZF5, MTHFD2L, KCTD19, PACSIN3, CMTM8, ZNF579, KCTD11, HYDIN, DHRS11, SPTBN5, GPRIN1, TRIM40, TMEM273, CCDC28B, DNAAF8, FGFBP2, SFTPA1, TMEM176A, FOXC1, LLGL2, CDH17, SPON2, HEPACAM, GHR, PRDM16, RUNDC3A, CENPE, ZNF883, COL4A2, RSAD2, TINAGL1, RBM11, ERFE, SELENOF, HBB, COMTD1, FSD1, DYNLT4, PTPRCAP, C16orf86, EPOR, PCDHGB4, LDHD, APOL1, EPHB1, KCNK17, CAGE1, IL34, TMCC2, KIF19, LSM12, HESX1, L1TD1, ZNF665, ZBTB12, F2RL3, RASA4B, TATDN2, TMEM265, ITGA1, NPIPB12, IFIT2, ANKRD20A1, CAP2, TMIGD2, NAP1L3, TYRO3, NTN4, MUSTN1, CUX2, VASH2, RGN, SFTPB, HBD, FGF22, ZDHHC12, TLDC2, POLR2J2, SBK1, RPS10-NUDT3, MMP24OS, GRIK4, UPB1, PTPRH, NBPF4, RBMS2, PLA2R1, LRP4, TNFRSF4, MLC1, FXYD3, TP53I13, LTK, CD151, DKK2, CCDC116, KRT23, ADISSP, TMEM79, EDARADD, IFIT3, CFAP20, FST, LIME1, RNF17, GIPC2, ATAD3B, RORC, SELENBP1, HCAR2, MXRA7, RNFT2, SFTPC, ZBTB43, SOAT2, GCNT1, PLTP, DCDC1, BTNL8, LYPD8, TERT, KCNK10, EYS, PRR5L, TDRD9, EFNB2, PRR23D2, REDIC1, EVA1B, CNTNAP2, ASTL, HEY2, CLDN24, CDIPT, B3GAT1, PDGFB, SLC2A6, SCGB1C2, C2orf66, HERC5, KANK2, GPR68, NAMPT, LTC4S, POPDC1, LAMB4, TMEM150B, LANCL3, PIGQ, CLEC11A, TACC1, ZNF107, ZFP30, NPB, MRPL35, SLC7A11, OCM, PEG3, AOC1, OOEP, CFAP58, G0S2, ANKRD18B, CCL3, ANK1, CCL4, LOC102724594, TNFRSF6B, TMEM108, GLYATL1, SCAND1, TNFRSF21, ADGRG1, ASB9, EMP2, ADM2, FKBP1A, ARMC6, ZNHIT2, AGR2, WSCD2, DHCR24, LCLAT1, ANLN, DEXI, TMEM250, IFI44L, HOXA6, FZD1, NIBAN2, SYDE2, ASGR1, XCL1, PDCD1, CMKLR1, BEND7, NLE1, LARGE1, RABAC1, SIX5, KLHL4, NFATC4, HLA-DRB5, DUSP6, SLC5A2, PRF1, LYL1, FBXL8, MIS12, PRSS53, LAG3, LAGE3, RGS2, CES1, CCDC200, NYAP2, HTD2, TTC23L
Column: Table2.xlsx-Sheet1-Gene

Genes (13): SLC4A1, HBB, ALAS2, MROH6, CA1, ESPN, FKBP1A, FAM110C, TMEM250, KCNK10, SPON2, HBA2, SELENBP1
Column: Table3.xlsx-ora_up_hits-Gene

Genes (360): SSBP4, ROPN1L, EGR2, SPINK2, LLGL2, STX11, TMEM79, JOSD2, GPR27, ELMO3, NEIL2, G0S2, CCDC137, SAMD10, SIRPB1, PDCD1, TIGD5, WDR18, TRAPPC1, ZC3H10, THEM6, PEX6, FSD1, RNF103, LPGAT1, P2RY13, JMJD1C, TRA2A, IFT70A, ZNHIT2, ZNF326, SOCS1, EVA1C, MCL1, DHX15, ZNF10, TSN, NUBP2, PLEKHA2, SMCHD1, USP31, CREB1, CCL4, NPDC1, KLRC1, ZDHHC12, PF4, HCAR2, TMIGD2, GLO1, ZBTB43, CDK18, CENPC, RB1CC1, BTBD3, EBI3, CCDC7, IFIT1, SH3PXD2A, SLC27A1, TRMT61A, PNISR, CD86, TAF13, CBLN3, SGSM1, FAM110A, CDKN1C, SLC5A2, SLC2A6, REL, TMEM160, VPREB3, CRCP, LYL1, SPIB, SNX13, EIF4E3, LDHD, ZNF30, CCNJL, PTP4A1, C8orf82, RBM11, SLC25A39, TSLIG3A, SLC33A2, POMC, CYB5D1, ARMC6, ZNF532, IVNS1ABP, CCDC142, EPOR, S100A11, TCEA2, ZNF773, ELOVL4, BCL2A1, P2RY14, ANKRD22, TTPAL, PDE4B, RAB31, CMTM2, CYB561D1, OCM, ZNF107, CNTNAP2, TTYH3, WDR81, HSPA1B, IFIT3, TUBB4A, PPIL6, CRIP1, PSPN, RORC, CDKN1A, HLA-DQA1, SLC39A9, LUC7L3, CMPK2, AMN, DNLZ, LRRK2, PNPLA8, XCL2, C19orf53, HTR3A, TMEM176A, LAPTM4A, FGL2, NUDT16L1, SLC25A29, PFN1, CD52, MZT2B, SLC25A22, TNFRSF4, PLTP, WDR86, HAGHL, TAGAP, PAOX, EDARADD, MDGA1, USP53, NABP1, TATDN2, HLA-DRB5, PROK2, TRIB3, LYPD2, SOD2, KLF4, MAMDC4, TP53I13, FBXL15, CCL2, VIT, CASP8, PTGS2, FAM228B, MBOAT2, HLA-DQB2, CKAP2, ZNF579, FOSB, SNAI1, GNAO1, ZFP30, NFAT5, ETF1, DHRS11, CDNF, KCNH8, DDIT4, GDPD5, TSPO, FFAR2, KLF10, MS4A6A, RUMY2, KIAA0513, GPCPD1, ATN1, FCGR3A, SPATA24, ZNF714, ST6GALNAC2, TOB1, FZD1, PI16, TMEM176B, DHCR24, BLTP3A, MX1, NDUFAF3, TMT1A, LIMS1, MIS12, GSTM4, COMTD1, RAD23B, SAP130, MTNAP1, EVA1B, MED28, COL9A3, L1TD1, KIAA0232, RIT1, ENHO, PCDH9, LGALS2, PTP4A2, NCBP2, YWHAB, TBKBP1, LYN, SLC27A4, RGS2, SCAND1, DIP2B, DUSP6, SUB1, CD46, CRIPT, PARD6A, TACC1, CD81, R3HDM4, ALDH16A1, MOSPD3, NAMPT, SRGN, SLC52A2, FKBP1A, BCAP29, CXXC5, CXCR2, OLFM2, CMTM8, ATAD3B, CSRNP1, PDZD8, RRP12, VNN1, CCDC152, CD151, DOCK5, GPR68, PIGQ, PIAS1, KRAS, ANKRD52, CAPS2, ZNF706, PIK3R2, ANKRD13A, HLA-C, FEM1B, CCDC24, KIF3C, RAB8B, IL6ST, S100A12, ASCL2, IRAK1BP1, ARVCF, SYDE2, VMP1, MYADM, ARL8B, DEGS2, PDE6G, WDFY1, TSPAN2, RNF19B, ZNF628, SH3D19, ITM2B, FBXL8, LIME1, ZBTB7B, RNFT2, CLEC11A, RSAD2, TMCC2, NCDN, CYP27A1, N4BP1, DDX43, CDIPT, CCNA2, HNRNPA3, AURKA, DEXI, CXCR1, CD83, ARL5B, ZNF844, FAM91A1, PAIP2, PKN2, TET2, CTBS, IFITM2, ZNF333, ZMAT4, C16orf86, IFIT2, PCBP4, CCDC174, NSMF, TNFSF13B, GBP2, ANK1, BAIAP3, MROH6, MOB4, G3BP2, CHPF, FADS2, NME3, TRIB1, APOL1, IFI44L, ESPN, RNF141, KLHL26, HERC5, ADISSP, ALKBH7, EPSTI1, NLE1, IFI44, MAP3K2, ZNF665, FHIT, ADAM15, TREM1, VIM, IKZF5, S1PR4, IL1RAP, MTHFD2L, TNFRSF18, PLXNA1, TRMT112, FITM1, SCAF8, NLRP2, STX3, LSM12, RABAC1, IL4I1, DUSP3, LCLAT1
Column: Table6.xlsx-ora_up_hits-Gene; Table6.xlsx-ora_up_hits-gene

Genes (1008): ENDOG, LSM7, TMUB1, CAPN15, ZNF181, TMIGD2, ZNF234, COX5B, ADCK2, SCAF1, TMED9, NAPEPLD, LPAR2, MXD4, IRF8, ZNF501, SLC75A1, AEN, GIMAP7, ALKBH7, NME3, CIC, PRRC2A, CEBPB, UBL5, LEO1, MVP, TBL3, PRR14, HACL2, URM1, PER1, THOC6, XKR6, ZDHHC18, MGAT1, SSBP4, HSF1, TSPAN4, IFI27L1, NME1-NME2, SYNGR2, TM7SF2, ADAP1, NAT14, KIF19, ZSWIM3, NFKBIA, GFER, SLC16A11, DALRD3, DECR2, MAP7D1, TCIRG1, RANGRF, DDIT3, EEA1, CRTC1, RARA, SAMD10, TRMT61A, TRABD, ZNF524, MPG, CNPPD1, DDA1, HES6, MAP2K3, IFI27L2, TRMT1, AVPI1, GATAD2A, RFNG, CXCR4, NCDN, FERMT3, DDX39A, DUSP4, SLC39A3, MAP1LC3B2, CORO7, BBC3, IFITM3, PPP1R16A, VPS51, AAR2, PHF5A, MBD3, MTURN, SBF1, TNFRSF14, LRWD1, SPATA2L, ASCL2, RAB20, STX3, GIMAP4, LYPLA2, DDT, FRS3, PPP6R1, PLA2G15, THAP11, ANAPC11, KLHL21, SBDS, C19orf25, GAA, PDPR, REPIN1, TMEM161A, SRD5A1, CLN6, NR4A3, ADAT3, NKG7, GPATCH3, ARRDC1, PGBD2, ZNF37A, STK11, TMEM9, ZNF175, IER5L, C4orf33, ZNF782, TUBB4B, PACSIN1, SLC12A9, DPP3, PCYT2, NDUFA3, CBX7, TAF6L, RAB8B, PSENEN, SZRD1, LRRC69, MAD2L2, ZNF510, LRP10, ZNF628, JAK3, NDUFAF3, COPE, MYL5, CARM1, SLC25A39, TCEA2, RHOT2, FBXO22, RFESD, JUN, TSPYL4, JUND, EMP3, FASTK, SLC7A5, CCDC167, MATK, NUDT22, CCR2, MPDU1, PPM1D, KCTD17, SIRAL1, MFSD8, APRT, MCOLN1, SCRIB, PLEKHG4, CCDC61, MITD1, ARHGEF19, E4F1, DVL2, HCST, PTGES2, ZFP82, HNRNPA3, ATG4D, ARRDC2, PARS2, TNFSF14, GADD45B, KIFC2, ZDHHC12, YIPF4, NMB, ZNF670, GMEB2, MTCH1, DPH1, REC8, FUT7, CCDC106, TSGA10, PMAIP1, BCL3, BAD, CDK19, PPIF, SIGLEC1, CYB561D1, DGCR6L, SLC25A1, KBTBD7, CD320, HYAL3, ZNF347, OGFR, CDK18, IRF5, TMED1, NOS3, IRF2BP1, CMPK2, SIVA1, FAM53C, TYMP, MYOM2, ZNF687, AHDC1, ADAM15, ZNF251, TPCN2, CHTF18, NDUFS7, HMG20B, FOXP4, DUS3L, GPBAR1, CANT1, HLA-C, DEMA1, JUNB, CTDSP1, TLE2, CD52, RBM7, FPGS, PFKL, ATP13A2, CSNK1E, SNAPC2, WDR74, TRMT1L, HSPBP1, NR4A2, GTPBP3, SLFN12, MAFK, FOSB, CRIPT, TNFRSF12A, S100B, MNDA, ZNF721, LRCH4, CDKN2D, MIEF2, IRS2, EFNA4, ISG15, ZNF180, GIGYF1, PPP1R12C, PTGS2, MS4A7, CCNL1, KIAA2013, GPAA1, CMTM3, PRKAR1B, ADISSP, IL18, TESK1, MYOF, TOR4A, NAIF1, RAB4B, ITPRIPL2, B3GAT3, SLC33A2, PIM3, SMPD4, CCDC82, ZDHHC8, RFX1, CLTB, GALK1, RGL2, SPON2, NEIL1, TOR2A, RCE1, STK11IP, OSM, CTSD, STEAP4, PTPRCAP, C16orf54, CLEC11A, CEP63, PEX39, CFL1, FXYD5, HSPA1A, PPAT, ZNF701, ABHD14A, ZNF691, MVD, CLEC7A, PPP2R1A, CD69, TOMM40, TNFSF10, SAMD1, YDJC, ARHGDIA, SLC16A3, CD7, DUSP1, WDR83OS, MNT, GGACT, TRMT13, FBXW5, PTOV1, TP53I13, POLD1, FBXL6, NAT1, MYADM, MAFF, C12orf57, CCDC124, DNAJC4, PPP1R18, AURKAIP1, GIMAP1, TPRA1, CIMAP1B, ZNF780A, ADAMTS10, NCLN, FURIN, PNKD, LLGL1, ZNF117, ZNF414, APH1A, DOK6, EIF4EBP1, ZSWIM4, BCL9L, BAK1, ULK1, FBRS, SPATA20, SUN2, IKBIP, ARL8B, SHARPIN, ZMAT4, BCL2L12, IRAK1BP1, CCDC88B, TMA16, ANO9, HAGHL, KLRC2, NR4A1, AAMP, CBX1, PPM1F, SLC27A1, HDAC10, JOSD2, BTG2, PLD4, EOGT, ACY3, FSD1, NAGLU, ITPRIP, TAGLN2, COMTD1, WDR18, SLC1A5, EHD1, PIGQ, HSPB1, STXBP4, VARS2, CREB1, SLC25A22, ICAM1, PIK3C2A, SIPA1, ACADM, B9D2, ZCCHC10, QTRT1, HAPLN3, FBXO2, CYB5R3, RHBDD3, FBXO30, C11orf68, CSRNP1, CYBA, PLK3, ZNF335, BKGD, MFAP1, PPP2R5B, PYHIN1, CBX4, FBXO48, HLA-DQB1, ADAM8, DPP7, ZNF213, SFTPD, TMEM229B, POP7, PCBP4, CCDC30, NLE1, ACAP3, ARID5A, MTFP1, LMNA, SNRNP70, MZT2B, ZNF230, TRIM8, LRRC3, HLA-DQB2, SRF, F12, LIM2, LMF2, RHOG, TMC6, CHMP6, PPP1R15A, CCDC152, INO80E, JUP, OSBPL7, OGFOD2, DPP9, SBK1, CCDC85B, TRIP11, SNAI3, OXLD1, PNKP, MTNAP1, ORAI2, ZNF616, MBD6, TNFRSF4, CLCC1, PTCH2, G6PC3, CLP1, NELFB, BHLHE40, RNF26, TMEM147, ZC3H12A, MOSPD3, TAF1C, SH3GL1, ZNF865, ZNF665, SCRN3, ZNF613, MFSD2B, DGCR6, S100A4, SCRN2, CXCR6, EMC6, YIF1B, NME8, NFE2, TMEM176B, RAB40C, DOK2, ZNF581, ALDH16A1, COX6B1, DDX28, NDUFB7, ZNF436, LSP1, EEF1D, GLYCTK, ZNF551, CLCF1, PKN1, ATF3, GNG2, THRA, CHLSN, P2RY13, CEP290, PMM1, GTPBP10, CORO1B, ULK3, RHBDD2, DUSP2, CLDN15, ABHD8, SAMD3, ZNF408, ZNF296, IRAK3, AREG, NCAPH2, RHBDF2, NINJ1, SPHK2, USF2, TMEM109, IRF2BPL, INSIG2, SREBF1, FAM89B, E2F4, GPR141, KRCC1, LFNG, HCFC1R1, ANAPC2, PRSS57, SOCS3, PIK3R2, ZNF668, MAP2K7, PHPT1, IER5, BTBD2, EIF1, PHF1, SGSH, YPEL5, ARMC6, TCTA, CCNA2, BCAP29, AP2S1, PAX5, ZNF141, MS4A6A, SORBS3, SIGIRR, GRINA, CHRNE, ARMC5, MED25, RNF126, CFL2, HAUS5, LY6E, ATAD3A, CD151, RPS6KA4, SLC5A6, CD83, ATAD3B, NACC1, CXCR2, IFITM10, ERF, POLR2L, NIPA1, ACYP1, SIK1, GPAT2, HEMK2, NHLRC4, DUSP5, KLF9, ARF1, ZBTB22, RBM38, CISD3, KLRD1, OCEL1, RNF44, ADRM1, TSR3, ANAPC15, NOC4L, CBX6, ESRRA, IGSF6, NDUFS3, MIF, WIZ, CYB5D1, SLC25A29, SCAMP4, MIIP, GAMT, VEGFB, PTP4A3, KLHL26, RAI1, RPUSD1, PLBD2, NFKBIL1, REXO1, ERI1, EFR3A, ZNF768, HELLS, CCDC9, TSPO, ADCK5, TRA2B, MIB2, SOS1, TXNDC17, ZNF17, TIPE1, RASGEF1B, ZBTB10, SCAND1, SMPD2, FLYWCH2, ZNF841, SPOCK2, PRKCSH, GCHFR, MLST8, PRR12, NUDT4, NABP1, TMT1A, SLC2A4RG, BAX, CLEC4E, RPS6KB2, ZNF33A, RNPEPL1, CLEC12A, PRR7, PSMB10, MEI1, SIRT6, SLC2A8, RTP4, KBTBD6, COL6A2, ZNF30, MAP2K2, ZNF428, SNRPB, WDR4, TICAM1, ZNF276, ARSA, FOS, NPEPL1, GIMAP8, MGAT4B, ZNF418, ZNF480, GUK1, MAF1, CD5, LLGL2, APBA3, DGKQ, DDIT4, OTUB1, PTGDR, RNF187, FADS2, BCL7C, DNAJB1, TP53INP2, HBA1, GET4, RELT, STX16, FBXL19, MXD3, UBE2M, ZNF397, UNC13D, GIN1, TOMM7, CACNA2D3, C11orf24, CYB561A3, UCK1, MAP3K11, IRF7, CPSF1, TIMM10B, ZNF787, MPHOSPH6, CD37, KLF2, DTHD1, POLR2G, TBC1D10C, PWWP2B, QSOX1, ZNF583, LMBR1L, RABAC1, TMTC1, IER2, ZNF33B, TMEM141, TMEM184C, CEP19, LGALS1, KBTBD3, NIPSNAP1, EVA1B, NUBP2, CD82, NFKBIB, WDR81, LIMD2, EIF6, IFT70A, ZFP36, SIPA1L3, NAB2, ZNF598, R3HDM4, UBALD2, ZNF615, PUSL1, RNF103, FRMD8, ZNF200, HELZ2, PPDPF, ZNF292, RNH1, MEF2D, INSIG1, BLOC1S1, RABEP2, NFKBIE, TMEM115, IFI6, SLC67A1, AGPAT2, ZBTB9, UNC93B1, DBP, NPDC1, NDUFA11, GPR171, PEX6, D2HGDH, SLFN5, CDIPT, TREX1, TNFRSF18, UBALD1, TSC22D4, SF3A2, ST6GALNAC4, CHPF, CEBPA, DCLRE1A, ARVCF, FLYWCH1, VPS28, PNPLA2, PIEZO1, FPR2, TMEM129, UBE2S, SNAPC3, FHIT, LRRC14, ZNF784, APC, CCDC174, ZNF879, ZC3H3, MLF2, HLA-DRB5, MMP23B, CRTC2, EML3, DOHH, DHX37, C19orf53, PEX11A, PARP10, CTU2, DCAF15, KCTD21, SHKBP1, KIF23, RASAL3, ABHD17A, SLC35B2, NFKBID, TIMM13, FAM53B, ATG2A, VIT, EME2, AP5B1, ATN1, COX8A, HIP1R, GSDMD, POLR2E, GOLGA7B, THEM6, KCTD20, AP4M1, IGSF8, MED22, RELL2, SMDT1, SLC3A2, ZBTB45, MAZ, NXT1, SLC2A6, CORO1A, LSM4, TWF2, ZNF226, S1PR4, SAMD9, ZKSCAN3, PLEKHJ1, CFH, GSTP1, SPATC1L, KIAA0753, AP5Z1, RAB5C, FBXL15, CD81, MIDN, ARL4A, EGR1, RABL6, TONSL, TCF3, TRAF4, CLIC3, MTA1, ACADS, MBLAC2, DMWD, TELO2, ZNF593, CDT1, TNK2, KLHL17, KPTN, GIMAP5, ST8SIA4, TRAPPC6A, INTS1, PDK4, TSSC4, SERTAD1, TBKBP1, TMEM260, ZNHIT2, GPX4, AHCY, CHCHD2, GZMM, MED16, MED30, POLD4, ATP6V0C, ACOT2, TNFAIP3, CAPS, RELA, GIPC1, ELOF1, PAQR4, FBRSL1, ZBED8L, GNL1, SLC25A28, ROMO1, FKBP2, ESF1, FASLG, ZNF684, TIPE2, RAVER1, PPP1R37, AGPAT1, IFI35, MYC, MDFIC, NR1H2, PURA, GLI4, CTNNBIP1, TMEM160, THAP7, CLCN7, MKNK2, ZNF420, TMEM143, LDHD, JOSD1, SSNA1, EOMES, RNASEL, GPSM3, PHGDH, TCF19, SOCS1, TOMM40L, FZR1, DOK7, RGS2, NUDT16L1, GRPEL1, C1orf35, MLC1, C8orf58, TRIB3, CMC1, HCAR2, CDC7, DNLZ, PPP4C, PLEC, BTBD8, PVRIG, ZNF566, CRIP1, CYP4V2, SEC14L2, LTB, SYTL1, LRIF1, DUSP10, SERTAD3, SLC8B1, PUF60, ZFP3, CIB1, FAAH, TAX1BP3, RBM42, MZT2A, TSNARE1, MOB2, AK3, C1orf122, ZNF708, ZNF222, SLC17A9, ZNF486, CXCR1, LTBP4, CDKN1A, SLC52A2, TMEM107, BRAT1, FKBP8, TRADD, AMDHD2, PEX16, CNEP1R1, PLD3, GIT1, HPS6, ZNF283, SETD1A, SGSM3, INF2, IL32, RELB, HIGD2A, ATP6V1F, CHN2, ZNF703, KCNAB2, NHERF2, CNTNAP2, MANEA, GHDC, NUDT18, POLR2J
Column: Table7.xlsx-Sheet1-Unnamed_0

Paper: PMC13581781
